Gene lists read by software from the paper's tables and supplementary files (Rummagene). Names were converted to human gene symbols, whatever the organism studied; row order is not kept.

Genes (31): TBK1, RAB1A, AMBRA1, STX17, PIK3C3, RB1CC1, TANK, ATG3, NRBF2, ATG4C, ATG5, SH3GLB1, BECN1, SNAP29, ATG2B, ATG12, ATG4B, RAB7A, DAPK1, ATG16L1, ATG16L2, PIK3R4, ATG9A, TRAF6, C9orf72, SMCR8, HMGB1, WDR41, UVRAG, RAB33B, ULK1
Column: ijms-22-11770.nxml--Gene_Symbol
Caption: of +0.51 in the case of PIK3C3, which was the most strongly correlated target (**Table 1**)  Autophagy-related genes positively and significantly correlated with FOXO3 in human HCC samplesATG5RAB33BSTX17ATG2BSMCR8TRAF6UVRAGPIK3C3PIK3R4TANKATG16L1HMGB1AMBRA1TBK1RAB1ARAB7AULK1SH3GLB1ATG16L2ATG4CATG9AATG12NRBF2SNAP29C9orf72DAPK1ATG3WDR41RB1CC1BECN1ATG4B

Paper: PMC8583804
